Gene lists read by software from the paper's tables and supplementary files (Rummagene). Names were converted to human gene symbols, whatever the organism studied; row order is not kept.

Genes (8): ALAD, ALAS2, CPOX, FECH, HMBS, PPOX, UROD, UROS
Column: main.nxml--Defective_Enzyme
Caption: a specific enzyme of the heme biosynthetic pathway, leading to accumulation of heme precursors (**Table 1**)  Classification and Clinical Features of the Genetic PorphyriasALAS2ALADHMBSUROSURODCPOXPPOXFECH

Paper: PMC6820234
